Paper: PMC3248463
Source: Rummagene, which extracts columns of genes from supplementary tables. Genes are given as human symbols even where the study used another organism, and not in the table's order.

Column: pgen.1002439.s008.xls-input_sheet-closest_gene
Caption: there was a significant enrichment in SNPs reaching nominal significance for association with height (**Table S1**)  Individual SNP analysis for HUNT cohort. The table shows the results for the SNPs used in the individual association analysis in the HUNT cohort.(XLS)  Click here for additional data file
Genes (144): FBXW11 GFPT2 ADGRG6 POLR2B GDF5 ZBTB38 STARD3NL WWC2 VGLL2 SMOX OR2J3 EIF2AK3 HDAC11 CDK6 LIN28B C2CD4A RTF1 CENPW BNC2 HHIP DNAJC27 ZNFX1 SPIN1 ANKRD13B TRIP11 PAPPA2 NFATC4 NPR3 ZBTB24 ADAMTSL3 MC4R TENT5A PAPPA PTPDC1 TEAD1 ADAMTS10 LIN28A TET2 PIP4K2B STAT2 ADAMTS17 ESR1 SUCLG2 MICA LTBP1 CLIC4 CCDC3 SCMH1 PRKCZ PDE11A PML LRRC37B BMP6 TLE3 TBX2 MFAP2 SERPINE2 TGFB2 KCNJ12 RPL5 SF3B4 SPAG17 HMGA1 CPN1 ZNF652 SLCO1C1 ACAN TULP4 CCDC91 ZNRD2 LCORL SLC22A5 DTL SERPINH1 MEF2C NOG ADAM28 IPPK MRTFB PCSK5 SIX6 FRS2 GNA12 EFEMP1 TSEN15 MYO9A QNG1 RAD51B FUBP3 BMP2 RYBP TASOR JAZF1 ETV6 FOLH1 ZNF462 SLIT3 TREH SOCS2 ADAMTS3 GIPC2 DMAC2 KCNE2 ACBD4 PKN2 DOT1L FER LYPLAL1 NCKAP5 DNM3 GPC5 SBNO1 TUT7 MYO9B SLC38A9 GSDMC LTBP2 PDIA4 SYN3 HMGA2 FLI1 GHSR CAMKMT ZNF341 ZFAT KCNQ1 DLEU7 INSR NUCB2 CABLES1 RHOD PEX2 CYP19A1 L3MBTL3 IGF2BP2 PITX1 BOD1 PCCB LPAR1 DOCK3 DYM HTR1D QSOX2 PPIF

Column: pgen.1002439.s011.xls-Sheet1-nearest_gene
Caption: of the SNPS have an observed effect size smaller than expected (p = 0.02) (**Table S4**)  Meta-analysis of individual SNPs for HUNT and FINRISK cohort using only the top 0.25% tails. The table shows the results for the SNPs used in the meta-analysis of the HUNT and FINRISK cohorts using only the top 0.25% tails as extremes.(XLS)  Click here for additional data file
Genes (129): QNG1 SYN3 FUBP3 GHSR INSR ETV6 PAPPA2 DOT1L RFLNA LYPLAL1 RAD51B SMOX ANKRD13B HMGA2 ADAMTS10 NOG STAT2 CENPW RTF1 CDK6 TBX2 DLEU7 OR2J3 NCKAP5 NFATC4 DNAJC27 DOCK3 GSDMC SERPINH1 POLR2B LCORL ZFAT ZBTB24 CPN1 STARD3NL PKN2 SLC38A9 PAPPA WWC2 BMP2 ESR1 FLI1 TGFB2 SPAG17 ZNF341 PCSK5 GFPT2 MRTFB PRKCZ L3MBTL3 NUCB2 ZBTB38 LTBP1 ZNFX1 QSOX2 TREH TULP4 NPR3 PITX1 BMP6 PDIA4 HTR1D CCDC91 TET2 ADAMTS3 ADGRG6 ACBD4 SPIN1 CCDC3 PCCB CAMKMT TEAD1 KCNJ12 CYP19A1 LRRC37B KCNQ1 MC4R SCMH1 EIF2AK3 JAZF1 ZNF652 IGF2BP2 MFAP2 MICA LIN28B SBNO1 SLC22A5 DTL RYBP RHOD BOD1 ADAMTSL3 EFEMP1 PIP4K2B ZNF462 DYM HDAC11 GPC5 SLIT3 ACAN SLCO1C1 TSEN15 RPL5 TENT5A PML MYO9B C2CD4A GNA12 SOCS2 FOLH1 SERPINE2 FBXW11 BNC2 CLIC4 TASOR PTPDC1 SF3B4 HHIP GIPC2 GDF5 ZNRD2 MEF2C ADAMTS17 DNM3 PPIF TRIP11 VGLL2 PEX2 KCNE2

Column: pgen.1002439.s010.xls-input_sheet-nearest_gene
Caption: then combined the data from both cohorts in a meta-analysis of 141 overlapping loci (**Table S3**)  Meta-analysis of individual SNPs for HUNT and FINRISK cohort. The table shows the results for the SNPs used in the meta-analysis of the HUNT and FINRISK cohorts.(XLS)  Click here for additional data file
Genes (131): ZNFX1 PCSK5 RPL5 RTF1 OR2J3 SLC38A9 PPIF ZBTB24 MRTFB GDF5 MICA DNM3 LIN28B HHIP HTR1D PAPPA GPC5 SF3B4 BNC2 TREH HMGA1 PTPDC1 SBNO1 STAT2 CDK6 GFPT2 IGF2BP2 LYPLAL1 ANKRD13B PAPPA2 TASOR GSDMC GIPC2 FLI1 EIF2AK3 EFEMP1 SLIT3 DYM PEX2 ADAMTS17 LTBP1 VGLL2 SYN3 ZNRD2 ZBTB38 PKN2 BMP2 SCMH1 SERPINE2 CCDC3 CCDC91 ZNF652 QNG1 DLEU7 HMGA2 KCNJ12 PITX1 LCORL SPIN1 NPR3 ESR1 NUCB2 TENT5A ADGRG6 PRKCZ GNA12 CENPW INSR ADAMTS3 ZNF462 LRRC37B CLIC4 TEAD1 BMP6 QSOX2 DNAJC27 CYP19A1 C2CD4A WWC2 MYO9A SLCO1C1 ETV6 TRIP11 FBXW11 POLR2B KCNE2 MEF2C NCKAP5 KCNQ1 ADAMTSL3 MFAP2 TBX2 BOD1 PIP4K2B SERPINH1 MYO9B DOCK3 TSEN15 ZNF341 DTL FOLH1 PDIA4 NOG ACAN RHOD ADAMTS10 RFLNA TGFB2 RYBP HDAC11 PML STARD3NL L3MBTL3 ZFAT NFATC4 GHSR ACBD4 RAD51B SPAG17 TULP4 FUBP3 CPN1 PCCB SOCS2 DOT1L SMOX MC4R SLC22A5 JAZF1 CAMKMT TET2

Column: pgen.1002439.s009.xls-Sheet1-closest_gene
Caption: a significant enrichment in SNPs reaching nominal significance for association with height (Table S1; **Table S2**)  Individual SNP analysis for FINRISK cohort. The table shows the results for the SNPs used in the individual association analysis in the FINRISK cohort.(XLS)  Click here for additional data file
Genes (141): ACBD4 TEAD1 FOLH1 DLEU7 WWC2 MFAP2 CPN1 TASOR FBXW11 C2CD4A ADAMTS17 KCNJ12 NME2 ACAN ADAMTSL3 PCSK5 PITX1 SPIN1 TLE3 GFPT2 TULP4 SYN3 ZNF462 FLI1 NPR3 MICA BMP6 GNA12 EIF2AK3 MYO9A SOCS2 PKN2 NPPC TNS1 SLIT3 BNC2 TET2 CDC42EP3 MC4R L3MBTL3 PAPPA ZNF341 GPC5 ESR1 GHSR LTBP1 DOT1L FUBP3 JMJD4 ZNRD2 NOG LYPLAL1 NUCB2 SLC22A5 NCKAP5 CAMKMT PTPDC1 ETV6 DOCK3 ZFAT PAPPA2 BOD1 SPAG17 TENT5A TGFB2 ADGRG6 ADAMTS10 IGF1R ZBTB38 ZNFX1 TSEN15 RHOD SLC38A9 ID4 PCCB LIN28B MRTFB CCDC91 INSR LRRC37B MEF2C HMGA2 ADAMTS3 SDR16C5 CEP120 DNM3 SMOX CDK6 EFEMP1 PML CYP19A1 CENPW GSDMC GIPC2 RPL5 PDIA4 TREH PEX2 HMGA1 ZBTB24 POLR1F TRIP11 SENP6 PIP4K2B BMP2 LCORL JAZF1 SERPINH1 IGF2BP2 TBX2 ZNF652 ANKRD13B CCDC3 DTL DNAJC27 KCNE2 RYBP NFATC4 DYM STAT2 SBNO1 VGLL2 OR2J3 GDF5 IGF2BP3 KCNQ1 STARD3NL SERPINE2 PRKCZ QNG1 SCMH1 RAD51B HHIP POLR2B PPIF CLIC4 SF3B4 MYO9B HDAC11 QSOX2 RTF1
